Paper: PMC7307810
Gene lists read by software from the paper's tables and supplementary files (Rummagene). Names were converted to human gene symbols, whatever the organism studied; row order is not kept.

Column: ijmm-46-02-0546.nxml--Target_Official_symbol
Genes (20): TIMP3, TMTC3, LUZP1, CDK6, CAPRIN1, KIT, HOXC8, RPS6KA3, RECK, KIF2C, TERF2, TMED7, FASN, TP53, CD274, ARIH1, DICER1, CCND1, HMGA1, IRS4
